Gene lists read by software from the paper's tables and supplementary files (Rummagene). Names were converted to human gene symbols, whatever the organism studied; row order is not kept.

Genes (9): MAPK11, CD44, H2BC15, CCL2, ALB, HGF, NTRK2, GAPDH, CFTR
Column: etm-20-05-09188.nxml--Gene
Caption: 0.5 sec. The forward and reverse primer sequences used for PCR are shown in **Table I**  Primers used for reverse transcription-quantitative PCRALBIL-8CD44CCL2HGFCFTRHIST1H2BNMAPK11NTRK2GAPDH

Paper: PMC7485321
